Paper: PMC9618883
Gene lists read by software from the paper's tables and supplementary files (Rummagene). Names were converted to human gene symbols, whatever the organism studied; row order is not kept.

Column: Table_1.xlsx-f1040b5c-034d-11ec-8a38-0242ac1-Genes
Caption: analysis of all genes identified 2416 genes with prognostic significance ( Figure 1C ; **Supplementary Table 1**)  Click here for additional data file
Genes (2398): SASS6, ZNF287, CSF2RB, ROM1, TMA16, EIPR1, SLC34A2, ACTN4, BLOC1S4, RXFP1, KRT80, CYC1, UQCRQ, FLRT1, EIF3M, NDUFA12, FAM89A, ARL14, GPR15, PSMB5, SLC6A17, F2RL1, MGAT5B, MTHFS, FKBP10, CD1D, ZNF709, HLA-DRB5, MS4A7, DCUN1D5, TP53I3, TNFSF12, DEF6, OIP5, GCLC, AMT, G3BP1, PRMT8, MYO19, RHBDF2, M1AP, SSB, ANKRD44, MARK2, RILPL2, CENPL, TCOF1, STEAP1, TSKU, COL22A1, TMEM170B, WDHD1, TSLIG3B, HNF4G, ANLN, LATS2, ZNF540, HOXD8, PSMD9, RMDN2, TMEM273, FAM13B, COX16, CD99L2, VEGFC, LRIG1, CCDC69, SP6, ZNF90, MRPS2, IMPA1, GCN1, PARP15, PPP1R16B, CDC25C, FIGN, FBXO22, INTS13, HCFC2, CAT, MIMS1, STEAP1B, HCN2, UAP1, PSMB1, TREML1, ANGPTL6, ZAP70, NEIL3, CPAMD8, TMEM117, SCN1A, NAIP, FAAP24, MYO1F, CLDN2, MROH8, FCRL6, LIFR, BEX5, GAPT, MAPK6, TMEM223, DRC12, CDC42BPB, CMAS, SPDL1, EIF4H, RAB27B, LETM1, PRC1, SLC3A2, BTK, RBPMS, CFAP119, FUT4, DARS2, SLC35D4, PARPBP, DNAAF5, UBE2D1, TEX30, NKIRAS2, PDLIM5, CYP4B1, TNIK, PCDH15, HSDL1, STX18, EBAG9, PCDHB8, PLOD2, CCNB1, PMEPA1, B3GNT3, BLZF1, KLK11, OMG, CNTN3, PBK, TNNT1, HSF2BP, REXO4, EMC6, PFDN2, IGSF6, GALNT2, MAOB, PITX3, FOXK2, PHF19, BCAS2, MRPL17, CCNE1, IL22RA1, UBE2S, ASAP3, PHACTR1, ENTREP3, FUCA1, NAPSA, CEBPB, TMEM44, SPRR1B, CNOT9, NCS1, ATP8B2, TNPO3, AK6, KLHL35, BTBD9, GPR19, ABCD1, MTMR2, MFF, IARS2, KBTBD8, AATF, C6, KHSRP, BZW2, OAS1, TMT1A, ARPC1B, OPN3, TDRD10, BORCS5, SLC38A1, SEC13, ZNF429, B4GALT4, CES4A, CREG2, ITPKA, LAMC2, VSIG2, SFXN1, FCRL4, ZNF77, NLRP1, NPTN, WDR1, ARPC5L, TAF1A, MIEF1, CDT1, UBE2V2, NCAPG2, ID1, SLC14A1, ABI3BP, TNFRSF10C, HLA-DOB, ESCO2, AGMAT, RGS13, UBE2E2, MAGEH1, GHRL, MPLKIP, SLC11A2, CEP55, MMADHC, PSMA5, WNT7A, SLC18A2, ADAMTS17, CDCA8, GMFG, SLC35F2, ACTR3, CCL20, TMOD3, EI24, HGSNAT, PGM5, CYREN, ZC3H12C, DBP, CCDC152, BEST3, NRL, GCSAM, IGFBP1, GPI, FCRL2, RPE, FYCO1, DTL, SPN, LAMB1, NPIPB7, CD33, BICD1, SOD1, CD79B, FAM184A, KARS1, NUP210L, CAPS, CLSPN, FERMT1, MECOM, KIRREL3, ASB2, AIMP2, XCR1, NBDY, ARRDC5, RAB35, B4GALT6, DEDD2, RIMS2, SNRNP27, GPIHBP1, WDR37, PSME3, CHPF, SPIN4, MTIF2, F5, VDAC2, C16orf89, ADAM12, SCN2B, SUOX, UEVLD, UBE2D2, GPR18, CEP152, SACK1A, PIK3CD, ZHX1-C8orf76, NPAS2, TMEM185B, ADHFE1, ELF5, NDUFB5, ZKSCAN4, CCT6A, GRAP2, BCAN, FBXO45, ZNF691, SNX20, S1PR4, SLC14A2, MDFI, MAPRE3, ZNF253, PMAIP1, NUDCD1, MAL, ESYT3, PNO1, EIF4G1, MSANTD3, SAMM50, CAPN13, WDR76, GMPS, CDC45, HSPA9, GOPC, GART, HELLS, S100P, UBE2D3, LEO1, MCOLN2, ITK, SIGLEC6, NEMP2, ITIH4, SLC4A5, FANCD2, SUMO2, ERVFRD-1, ARHGEF4, CHRAC1, KIF11, PFDN1, ATP8B3, B3GALT2, HJURP, SLC46A2, SRGAP1, SSBP1, PPP1R3G, SERPINH1, CD207, FCAMR, TRIM7, CLIC5, CDHR3, CCDC137, ZWILCH, PGPEP1, POLE2, HNRNPF, E2F8, TNPO1, KLHDC8B, TPBG, SEPTIN2, MED6, HLA-DMB, AGO4, SEC14L6, FA2H, H2BC5, GPRIN1, RPL4, LTBR, HPS3, RNF121, SFTPC, RCC2, PABPC1, AUNIP, NTSR1, AP2S1, ADAR, LOC102724197, CFL1, AIG1, STK24, SMIM35, ANO9, XPNPEP3, ARHGAP15, MS4A2, GRPEL1, RFC2, HERPUD1, DTYMK, NMUR1, ZNF502, NUDT19, KNTC1, SLC7A8, CISD2, TEX10, FGFBP1, CHCHD3, IL11, FHL1, CENPA, JCHAIN, BTN2A2, S100A16, IKZF5, CATSPERE, PTTG1, YWHAG, TMEM213, DNPEP, SYT16, HLA-DPB1, CPSF2, CHAF1A, TIPE2, CD37, ENTREP1, COPS7A, DERL1, DPP3, GTF3C6, FEN1, TRIP10, RHCG, IRF8, ARHGAP44, PPP2R1A, FANCL, CYCS, PSMA3, SRP72, SENP8, FARSB, HAGH, CENPH, HOXB7, GTSE1, GPSM3, HAVCR1, NOB1, CYP4Z1, QRFP, PPIAL4A, ATP5F1C, BORA, DDX23, NUDT15, TSC22D2, SKAP2, ADGRE3, TESMIN, IRX5, ATP6V1D, SCIMP, SPHK1, CNTNAP3, RHEX, CHORDC1, LY86, ITGA4, HOXD10, RASSF2, AGFG1, FAF2, MYLIP, UQCC4, HSP90AA1, AK4, HEBP2, AFF3, CTBP2, RHOC, PLK4, ANK2, COPS6, MOV10, RGN, NEK2, KIF20A, RAN, CDK20, DOCK8, OASL, IL23R, FHL3, HNRNPA2B1, MEAK7, HLA-DMA, SYT15, SATB2, SCML2, ATP8A1, SAMD13, NUDT1, COASY, ITGB4, PLD4, PPIC, IVD, PYGL, RDX, CCDC86, MS4A1, MBIP, TMX1, MTHFD1, ANXA2, ITGB1, GNG4, GINS1, DTNBP1, SSRP1, NKX2-1, TMEM171, ZNF662, DDIT4, POLA2, COL11A1, AP1AR, ZMAT1, TLE2, ACSM5, MELTF, KCNJ11, TESK2, HNRNPD, SCNN1B, FEZ2, TRMT10A, ARRB1, LYAR, TUBA4A, ACAT2, PINLYP, LMOD3, KRT18, TAC4, ST3GAL6, SEMA3C, PFKP, PLIN3, CENPM, CDIN1, TCTA, CDCA2, DUSP26, GINS2, RBP5, NPB, RAB3B, SETDB2, WDR3, RAMAC, TRAF3IP3, ARHGAP45, SLC4A8, FCRLB, FCER1A, PITX1, SMS, HMGB2, DPYSL2, PTDSS1, PAIP2B, L3MBTL3, NMD3, CRYL1, PLIN5, YWHAE, IKZF4, TUBA1C, ATAD3C, C11orf86, TRIM6, PTPRC, CT83, RANBP1, PKIB, LASP1, B4GALT1, PLCD3, ERG, RFFL, NAMPT, PPM1M, PSMB6, CCNF, TRIAP1, RIIAD1, SLC71A2, YDJC, GADD45G, SRM, GPC6, DLGAP5, CDK1, CHADL, NCALD, SIAH2, PPIF, MAGOHB, POLE4, INTS8, PDGFB, CBX5, KRT6C, NRBP1, SPATA6L, NCAPD2, KCNA5, SKA3, ABAT, CLMB, RUVBL2, TBL2, RLIG1, DNM1L, MCM8, COX5A, FSAF1, UTP6, CRHR2, SNW1, GARS1, PARM1, SHISA5, NPHP1, ASAH2B, OGT, MYO6, GREB1L, UNC13B, PFN2, WBP2NL, PATL1, GINS4, GALNT3, KNL1, DAAM2, ABCC2, TCEANC, CD79A, EMC7, SLC22A10, UFD1, DSCC1, P4HA2, EPHA2, GGT6, EMC4, PRDM8, RGL4, SPNS3, PHLDB2, HMGCLL1, TFG, CRYBA4, ZNF574, ZNF266, CXCR5, RASGRF1, SLC39A1, RFLNA, ADRB2, DDX54, TCP1, AMIGO1, MFAP3L, RNF168, STK33, F2, SRSF9, MEP1A, CALM3, IGF2BP3, CENPU, NPC2, ATG12, RALGPS2, FBP1, TCN1, SLC2A1, CCT7, PXK, GPR34, DERA, MS4A15, RAB1B, IMMT, EIF3H, CLEC3B, C8orf76, GJB4, MTCL1, P2RY8, KCNQ1, ANKRD65, NIP7, ACTR2, PLCB2, RAB39B, BEND6, HLA-DRA, ALDOA, IER5L, TMTC3, CLEC10A, AHCTF1, EPHB2, PRPF4, CIMAP3, MFSD2B, PKP3, CDCA5, KIF18A, GJB2, EREG, C3orf18, NME8, RFTN1, PRDM16, ZNF10, IFT57, ZIC5, PCBP2, PPP1R13B, NDRG1, RAD23A, MIF, RARS1, POC1B, PYHIN1, TPRKB, RACGAP1, MPEG1, GAS2L3, P2RY10, COX6B2, PPP2R1B, CD109, LYPLA1, MTMR8, MRPS9, ASF1B, NDUFS2, CLIC6, NIFK, AP3S1, FJX1, GRWD1, BACH1, PRDX6, ENPP5, MRPL10, AHNAK2, LAX1, ACSBG1, LDHD, CKAP4, FETUB, WDR5, MFNG, PUF60, ORMDL2, CARHSP1, SLC22A31, ANKRD29, HOXC6, PCP4L1, LYPD3, TWSG1, AVPR2, TSPAN32, ARPC1A, RBM42, HTATIP2, GPR31, DENND1C, RAB9B, LSM12, KIAA1549L, CD83, ZNF154, AVEN, COX8A, MAP3K8, FBXO9, C18orf54, RSRC1, RECQL, ACSS3, LDHA, WDFY4, PSMC4, MIS18A, RNF103-CHMP3, UBE2H, CTSH, PAPLN, AMPD1, SLC24A4, DEFB1, CAPNS1, RBCK1, KIF15, KLK6, BIRC2, HCCS, NOP2, PRR15, SULT2B1, TSPOAP1, SLAMF1, SAP30BP, NDUFB3, CPED1, ZNF671, SLC25A47, WASHC2C, RBM15, HMGA2, SNF8, PSMD7, SEPTIN1, NCBP1, CANT1, SLX9, ADAMTS4, NRAS, NDEL1, GPR87, DEPDC1B, DNALI1, ATP5MK, HLF, NICOL1, TAF2, NME1, GTPBP4, NIBAN3, PSPH, MYL12A, RAB1A, FTSJ3, FYTTD1, ZFAND2A, ATG9A, ORC6, CADM1, TMPRSS2, FANCA, NHEJ1, INAFM2, TRIM15, MPC1, SLC20A1, SPECC1, YBX1, KLF4, HSPB7, ITPKB, RAB21, DAPK2, SNRPA, KRT17, HHIPL2, OTUD6B, DNAJC28, RCSD1, BCL9L, PLA2G12B, LINGO2, CENPN, NDST2, INTS7, EIF5A, MMP1, TSPAN7, ATP8B4, H2AX, IKZF1, ZCRB1, CCNA2, USP5, UBAC2, CFAP221, LRFN4, RAD54L, ZNF697, DLD, CDH24, PPM1G, AHSG, CCDC85B, OSGIN2, CDK5R1, STIP1, VANGL1, CYP17A1, PIMREG, ZNF554, RHOH, HASPIN, C1QTNF6, FKBP4, DMWD, MTERF3, ECRG4, PI3, ENO1, ATG16L1, HDGFL3, NDUFA9, SCPEP1, SLC6A14, CMKLR2, ATP2B1, C1orf105, AP3B1, HTR1D, SLC44A1, TMEM230, C9orf40, SNRPD1, IRX2, TXNDC9, FIRRM, PGAM1, CDC25A, NTAQ1, HSPBP1, CARMIL3, PRR11, HNRNPU, NUSAP1, GJB3, DNER, LRRN3, RORA, RASGRP4, PLA2G1B, DYNLL1, AKT1S1, GCDH, TLR7, TTC23L, LRFN3, ZNF101, FOXM1, CBX1, MLLT6, ORC2, FOSL2, MMP14, PLEK2, UBA2, IKZF3, TIMM9, FAAH, SEC14L3, FAM117A, APOBEC3H, SELP, STYX, FNDC3B, CHCHD5, ZNF596, DCUN1D1, ZNF43, HS3ST2, ZNF182, PTTG1IP, VRK2, PSMC6, ATP13A4, HOXA1, GPR174, RHOQ, TFF1, HLA-DOA, CDC27, TM9SF3, PXN, ATF7IP2, ARF6, DPY19L1, SMG9, SASH3, DDX10, LBR, LRP10, LARP6, RNPEP, TNS1, KIF4A, FGD2, IRX3, ABCA3, CYRIA, LLPH, LST1, CNGA3, NTRK3, INPP5B, TNFRSF13C, ZNF831, AURKA, LCN6, EIF2B1, SLC47A1, EGLN3, ZNF75D, PSMA4, ZCCHC9, PPP2CA, OR2A7, KIF14, MYRIP, RPS6KA4, FNDC4, SMG7, ELP4, ACP7, EIF2S3, GPX8, MAD2L1, DKK1, SHISA4, IL24, SHISA2, CDC20, ZDHHC11B, HSD17B6, CCNE2, CSGALNACT1, MAP4K1, PPP1CC, C12orf76, MAPK1IP1L, FRMPD2, H2AZ1, TMX2, PIK3IP1, DNASE2B, SFTPB, SGO2, CCT5, TIMMDC1, RUMY2, CD40LG, ASPH, TOMM40, PHKA1, RNASE1, MFAP4, RND3, VPS18, CHIT1, MRPL28, RRAS, ADGRF5, ZBTB18, CA4, OPHN1, COLGALT1, DUSP14, ITGB7, SNN, CISH, CACYBP, PRIMPOL, RIC8A, CLEC17A, TRPA1, PDE6B, TMPRSS11E, TESPA1, MSANTD3-TMEFF1, THYN1, SPRR3, CHAD, UPK2, SMIM17, WASF3, SAAL1, NCR3, TRIP13, CYLD, BTNL9, DUT, RASAL3, DOCK2, PRMT5, IRX6, FADD, EIF3J, CBX3, NPM1, BPIFB1, SLC26A5, FIBCD1, HSF1, AZIN2, POLR1G, EIF2S1, PLAUR, CMTM5, NUCLEOLIN, SEPTIN10, CD164L2, MCM2, EPB41L5, GLCCI1, FAM47E, RAC1, HMCN2, CASZ1, N4BP2L1, RNF2, KLRB1, NABP2, WARS2, CD1C, BANF1, UHRF1, TPX2, LAD1, CDC6, MTFR1L, IGFALS, RXYLT1, RBM8A, SNAI3, UBE2F, E2F7, NCAPH, PDIK1L, KCNA2, KANK1, RAD51, LRRC66, MSX2, GNMT, TAPT1, FRMD8, ZNF526, PSMD1, HPF1, KIFC1, ARCN1, IFI35, ATP8A2, ACRV1, TMEM250, SHISAL2A, MCM4, ZNF367, TTLL12, TWF1, RAI2, COL21A1, WBP11, FOLR1, TMEM25, TRIB3, CENPI, SLC25A1, RASGRP2, MIX23, AHSA1, PLOD1, FCRL3, CDKL2, TES, NBN, CDCP1, JUP, PRKCB, ICAM5, TOR4A, TBC1D10C, KRT16, MCM6, ZNF555, PLPP4, ADGRF4, TKFC, NUP50, FCER2, GPR153, SBK1, KCNV1, BID, LIPK, PARL, CD1E, CLEC9A, TICRR, PLBD2, PMEL, SHCBP1, TMEM252, PRCD, MRPL37, KSR2, MYEOV, KCTD12, GOLT1B, TMEM50B, PLK1, TOP2A, MRTFA, ZWINT, VTA1, NDC1, ACTB, LRRC10B, GPR55, C5orf15, SKA1, HNRNPL, SNRPA1, SNTG2, YEATS4, SF3B6, PHF23, KCNK3, MRPL12, GIMAP5, CRYBG2, PNMA2, ADGRD1, AURKB, CORO1A, ABHD4, LMNB1, INVS, CKAP2L, LPAR6, C11orf24, FGF14, RAB30, PAQR4, PIK3CG, TMEM163, DOK1, AFAP1, SNRPE, IL7R, HACD4, CIP2A, NUMBL, ZNF506, TPSB2, FAT1, TPI1, ADAMTS15, HPGDS, C11orf21, SBK3, ERO1B, SOWAHC, SEPTIN4, PBXIP1, PITPNB, GATA1, CACNA2D2, ARHGAP30, SLC39A10, ALDH2, IGF2BP1, BUB1, U2SURP, TPM3, CRYM, PAICS, MBTPS2, PHF1, BLM, PTBP3, LURAP1, CRP, TMEM158, TMPO, ADA, NR0B2, P4HA1, IL1R2, NEDD1, EFHD2, UBALD2, HNRNPR, WDR75, RNF26, SCCPDH, PITPNC1, VDAC1, TIMELESS, FBXO5, BMP1, RPS6KL1, CDC73, MPDU1, MC1R, FAM111B, ELAVL1, C3orf62, SAT2, SNX22, TIMM23, ITGAL, SMCO2, UBLCP1, CDH17, CCDC90B, CACNA1D, TNFRSF19, TMEM33, RHOF, PPID, SPOCK1, MCM5, NDRG2, PERP, PXMP4, STEAP2, GEMIN7, ZNF69, STYK1, NLRC3, GOLM1, TNFRSF11A, LRMDA, COQ2, DNASE1L3, TEX15, DNTTIP2, SAMD9, PRPF19, PTGDR2, CHRNA6, ZNF146, ERH, ZNF80, GAB3, CAMTA1, ZPR1, PTGES3, RUMY3, SMC2, XXYLT1, ATP1A4, TACC3, C19orf33, FRS3, DNAJC22, STMP1, POU2AF1, UNG, TNS4, TERT, MVB12B, SLC16A3, LMAN1, ARPC2, GCSAML, SNX9, TK1, KPNA2, BANK1, FAM222B, KLF10, COL7A1, RUMY4, PCBP1, PTGDS, RTL5, KLF15, ETFB, ERF, CDH26, TRIM16, TSR3, TIMM17A, PNPLA7, MCRS1, PES1, SEPTIN7, CIB2, POLD2, ZNF630, ERMN, PTX3, MZT1, CCT4, SMNDC1, MICU3, UGGT2, TASL, OPA3, MADCAM1, FKBP5, MCM10, SQLE, RSPH9, LRIF1, DNAJB4, CRBN, ZNF396, SLC52A3, CDCA4, EAF1, HSPA2, TMED7-TICAM2, CTF1, FRRS1, MYOZ1, DMAC2, IRAG2, EIF4A3, CNIH1, UCK2, APOBEC1, RCBTB2, PPP1R14B, UBE2T, CCT3, YARS2, FDCSP, SLIRP, SEMA4B, ZNF441, LPGAT1, SLC27A1, SNRPD2, CST5, ZNF581, PRICKLE2, RUMY1, MEIS3, PLA2G4F, CKAP5, TTC16, CCT2, SLC35E3, RPA3, GFI1B, YWHAZ, CAPZA1, CCDC51, PSMD11, TFDP1, ANKRD2, AP2M1, HOXA13, BEND5, PAK4, FUT1, NMI, ANKRD55, BPNT2, CA9, RHNO1, NCKAP1, GLS2, CCR4, ACSS1, DHX33, PANX1, AHCY, SMARCD3, IMP4, CDC7, PDLIM7, EDA2R, DHRSX, ETF1, LCN10, CCT8, CD52, TTC39B, NDUFA8, AGER, HOXA11, HK2, AMFR, CKS2, TMED1, MPZL1, SNX30, SLC27A4, SLAMF9, GALNT4, GAR1, GNPNAT1, DDX56, KDELR2, STXBP5, TIMCC, SAMD3, ARPC5, KCNJ15, KCTD5, ZNF589, CD226, HSD11B1L, CD74, KCP, BCL2L2-PABPN1, KCNG1, FCHSD2, DHX37, MTBP, PSMC3, TIPIN, SPMIP8, UBE2N, TUBA1B, CDHR2, LRP11, RAET1L, C1QL1, UPK1A, SPATA6, PTPN12, ABCD2, RPS19, LSM11, MARVELD1, SLC25A32, FLT3, ZC3H12D, ENPP1, TAP1, PPTC7, RCN1, SACK1F, TOMM22, SLIT3, CTSL, BMAL2, NMB, PAOX, SLC46A3, COA6, GPD1L, SEMA3A, RNF180, GGH, ATG101, ETHE1, GAL, ARHGAP25, GIMAP7, ACTG1, MEI1, UPK1B, NFIX, PIP4P2, HSPD1, STK38L, CHIA, SLC35D1, B3GALNT1, P2RY14, KIAA1328, ATP1B3, ALG8, C19orf84, HDGF, YKT6, CLEC4A, PEBP4, RRM1, ACAT1, MRM3, BOP1, FASTKD4, TMEM233, CLEC12A, CGNL1, SPAG5, JAML, BUB1B, CCDC34, TEAD4, CPSF3, DARS1, LTB, RTN4, MTFR2, UBE2M, ELOVL6, CTSV, TROAP, DRP2, EIF6, PRAM1, CD300LF, CLCN6, BAK1, CKMT2, NCKAP5, SERBP1, HMBS, CDCA3, PVR, CLEC12B, DCLRE1B, TAGAP, EIF4E, LGR4, CHRNA5, TMEM65, SELENOK, KRT6B, ZNF25, IGF2BP2, RNF4, IGFBPL1, SNX8, RSPO1, TSLIG3A, POC1A, ZFP2, C4A, GAPDH, LCN1, GIMAP6, CRHBP, ST6GALNAC6, CERS4, PPP1R13L, NDUFAB1, P2RY12, TRIM22, GPR78, GPLD1, PSCA, MISO1, PDE10A, MAN1C1, TXNDC11, DENND1A, SEMA4G, FKBP3, ASB14, TTC21A, ZIC2, PDCD10, CD48, SHC1, IGSF10, ELMO1, BCAR1, HLA-DRB1, EVI2B, ADAMTS8, NRDC, POLR3G, VAMP8, ALYREF, BRCA2, TFEB, TTK, DIABLO, SORD, OR51E1, SLC39A9, PRRT3, LY9, VDAC3, FHL2, TCAF1, H2AZ2, ARHGAP9, LCA5, CNR2, MND1, FUCA2, CD2AP, NLN, CD2, CEACAM21, RUSC1, RPP25, PSMD2, MUSK, TSPAN11, IL11RA, ZNF493, KYNU, S100A11, B3GNT5, CLUL1, OTUB1, KHDRBS2, ERLIN1, THAP10, PRELP, TFAM, LINGO3, MRPS18C, MDH1, TRAF7, RHOD, PCLAF, PHLDA2, ACKR1, AIMP1, UBA6, OGDH, GNG7, CHEK1, THG1L, LSAMP, HPRT1, MYO1E, LILRA4, ECE2, BZW1, LOX, CSDE1, NUP37, MTURN, C17orf58, USP4, METTL21A, TNNC2, MRPS16, PRIM1, IQGAP3, HOMER1, GSK3A, FANCC, SMAD9, KLK13, ATP5MC3, BRCA1, BMP5, GNAO1, EIF2S2, RIPK2, GLOD4, ZNF552, SGPP1, CREBRF, WDR91, DLEC1, MRPS10, CPA3, SLC35G2, TYRP1, HEMK1, DNAH1, MTPN, BAG2, CD84, KREMEN2, MKI67, DONSON, P3H4, CIBAR2, SERPINE1, APCDD1L, DDIAS, KPNB1, ST3GAL4, MRPS12, YY1, PNMA8C, ASTL, ATAD2, CCDC28A, COXFA4L3, ANP32D, LRRC27, LRRC61, ABCA8, CAMK2N1, H2BC12, SELENOP, PLSCR1, DCPH1, TAX1BP3, CTDNEP1, DSG2, CD27, STRIP2, TBC1D31, GIMAP1, ADM, CAMK1, HNRNPC, MTX2, SH2D5, TMEM98, ARHGAP10, TGIF1, RCC1L, STRN4, PTPRH, ACAD8, PTGFRN, FOSL1, GLRX2, SLC9B2, STAM, TRIM62, PRRG1, ADAM10, KMT5A, USP14, ADIPOR2, CENPE, NOL11, MRPL9, NDC80, ESPL1, PDF, C1QBP, CHAF1B, PSMA1, TIFAB, MLF2, KLHDC7A, CD22, NT5C3A, ECT2, CYTIP, DLX1, ZNF384, CDK7, ZFP3, C14orf39, CD69, RIMKLA, LPXN, SPMIP1, CD302, PKM, GPRIN2, TUBG1, MYO1H, DNAH5, SYMPK, SLC6A8, ASPM, ACTL6A, RAD51AP1, UTP15, TYMS, ADGRV1, HMMR, CABLES1, XRCC5, TMEM130, EIF1AD, ARF3, RHPN2, ADA2, ATRIP, SLC25A42, MELK, SLF1, INHA, ARL6IP1, GLP2R, DDX60L, STC1, EGLN1, ACP1, FSCN1, PRDM2, HAT1, P2RX1, KCTD3, GRIA1, EFNA2, ARHGAP11A, SACK1H, DPEP2, KCNJ14, ACAP1, RAD54B, CLIC1, MAP4K4, DSC1, THSD1, R3HDM1, RELB, PELO, BLK, ZNF185, INPP5A, RNF175, NOP16, HTRA4, TMEM243, NUP62CL, SIT1, KCMF1, KIAA0408, RTN1, DDX52, KCNF1, HLA-DQB1, LSM3, BCL2L12, CBLC, RGS20, SH2D3A, STOML2, DCPS, REP15, SNX7, RANGAP1, PARVG, AKNA, ORC1, GDF10, GLI2, EME1, CAND1, ACER1, PRKCD, DIP2B, VCP, CRY2, PKMYT1, IER3, RSL1D1, PSTPIP1, DHDH, MRPL13, FUBP3, RPL39L, PSMB7, MTDH, PNP, KPNA4, ZNF835, DENR, TLR10, STK17B, KCTD9, ARHGEF39, DNAJB1, KIF2C, TSNARE1, HCLS1, LRRC42, CDA, ZNF254, LRRC56, OLFM1, TMED10, RTRAF, PGM2, HGF, MZT2A, SMARCAL1, FAM131C, KIF18B, LETM2, SYNGR4, TFAP2A, DEPDC1, ABCE1, MRPS5, TEDC2, DRC3, GSTM2, EXOSC2, UHMK1, SH3GL1, RHOV, SYT2, DNAJC9, SLC15A2, PTPRN, CENPW, ADH1C, SAE1, CFTR, SNRPB, PCDH7, FFAR4, RPS17, LIMD1, PGAM4, ZNF704, BRIP1, RIC3, KLF5, RAD23B, RWDD4, BRI3BP, PHF5A, TMC7, NAA20, PSMA2, SERPINB5, C1GALT1, MTHFD1L, ASAP1, SLBP, RFC4, CD6, HLA-DPA1, MTA2, SAPCD2, GPSM2, NBPF1, FSTL3, MGMT, LRP2BP, SMOX, MOCS1, CLCN1, TTLL2, GPR37, FSIP2, ACSL3, NEDD4, CXCR6, TM6SF1, FXYD5, PPT2, PA2G4, SCGB3A1, CALU, RRM2, PFN1, KRT8, UQCC3, TAS1R1, MZT2B, SERPINB7, PIGR, NIPA2, ABL1, UGP2, P2RY13, FAIM2, RASAL2, SELENOW, TMEM11, C10orf143, KIF20B, SLC2A11, ATL3, UBE2C, RALB, GALNT13, ZMYND15, BIRC5, UBC, WFDC2, CDK15, RCE1, PSTPIP2, GNAI3, MAFF, KLHDC9, CTSG, HSPA4, PWP1, CEACAM19, KRT7, MALSU1, COL6A6, BOLA3, STRAP, LMNB2, PSMC3IP, PCNA, CARNMT1, CBFA2T3, FANCI, CCR2, CYP27A1, SLC13A5, MRPL16, INCENP, SLC16A13, BCAR3, ANP32B, ALG3, HNRNPA1, PPIA, NAA50, RHOBTB2, DAD1, TBCD, PTCH1, NT5C1A, PLEKHD1, AP1S3, CHRDL1, TOX, KNDC1, CLTB, HMGA1, MESD, MYBL2, P2RX2, CIDEC, TM9SF1, SUSD2, FBL, IDO2, ERCC6L, AGPS, ZDHHC5, NRIP2, UBE2Z, SERPIND1, ZNF442, NUP54, SDK1, RAB10, CCL14, PEBP1, BTLA, TATDN1, NPAS1, POLR2H, TONSL, KIF23, DDX59, ATIC, TYRO3, SLC5A7, MTFP1, NFKB2, ENPP4, CD19, MTHFD2, PRKCE, SEC14L2, SDCBP2, MTFR1, TUBB6, KAT2B, C11orf16, TPSAB1, CD180, B3GNT8, ABCC12, PTBP1, SPATA1, ADAMTSL5, ABCC6, CRTAC1, CD200R1, FUBP1, MRPL21, VSTM5, BTG2, TTLL10, DUSP2, CH25H, RAB44, MRPL51, CD1B, GALNT14, PCDHAC1, TWIST1, DIAPH3, KL, MRPS35, NLRX1, DMTN, ACOT7, LDHB, FGF5, EN1, PSMD13, VEGFD, PDCD5, MS4A4E, DSP, KRT81, LRRC3B, RUBCNL, CIITA, H4C9, GIMAP8, RELA, KRT6A, LAMC1, KLC4, CKS1B, SULT1A1, PLEKHB1, COPS8, CSTF3, EFNA5, SEC11C, HSFX1, TMEM125, KIT, EMG1, ORMDL3, ENTPD1, ENTPD7, PCSK9, RTN3, EPGN, TMSB10, ATOSA, GOLGA8B, HROB, TNFSF8, SLC2A7, SAMD4B, SYNE1, MAIP1, CACNB1, SNAI1, ITPKC, ZNF281, MFSD12, EFNA3, PSRC1, ERO1A, ATP11B, PKP2, TNFRSF13B, FAM76A, MDH2, APOL1, SYP, FCRLA, KCNK16, ARVCF, CERKL, CLDN23, RNF217, CENPK, PAFAH1B2, PLEKHG4B, DHFR, SEC61G, INPP5J, SPC25, VWA2, ST8SIA1, BUB3, RFC3, S100A10, PACS1, MRPL15, CCDC181, STAP1, ZNF44, CENPC, SMIM15, RCCD1, KLHL32, ANOS1, HLA-DQA1, SLC7A11, CSE1L, TTC9, CHMP5, DNAJC1, CD28, CCM2, TBK1, NGEF, TDG, CLDN12, GMFB, DNAJC27, SPC24, RTCA, SPATA18, SLC22A23, XIRP1, GPN1, SACK1G, STK3, ANP32E, FAM91A1, CENPF, AKT2, FAM177B, FCGRT, ANGPTL4, TRIM59, MGP, TM4SF1, CD5, MRPL11, LYRM9, ITGA6, TXN, BLVRB, LY6K, GPC4, WDR4, PHB2, HSD17B13, CDKN3, METAP1D, ELAPOR1, JOSD1, PDCL3, FCRL1, XRCC6, CASS4, METTL5, SCML4, LDLRAD3, SACK1D, PSMC1, TRIM28, ST6GALNAC4, UBXN11, NXNL2, MASTL, MRPS27, POGLUT2, EIF3B, LSM5, TLE1, LHFPL5, RAB5IF, TIMM22, CCNB2, TUBB, EXO1, SEC14L4, EXT1, FAM78A, SGO1, AFG2A, SARM1, CHCHD4, STIL, NCAPG, SNUPN, HPSE2, NANOS1, POLQ, CNNM1, RIF1, PAX5, ARPC3, NSUN2, DNAJC10, LYPD5, DSC2, SFTPD, XRCC2, MCM7, LRRC59, PSMD14, KLRG1, DCAF13, BEX4, MRPL47, ARHGEF6, EHBP1, FXR1, RIPOR2, NOPCHAP1, BAIAP2L2, LOXL2, EFCC1, SPATS2, KNSTRN, FRZB, MRPS24, HOXC8, CIDEB, NUF2, OLA1, NR3C2, METTL8, ICAM3, PDAP1, POPDC3, ID2, CD160, STIMATE, IL16, GNA14, EIF3D
